Source: Rummagene, which extracts columns of genes from supplementary tables. Genes are given as human symbols even where the study used another organism, and not in the table's order.

Genes (278): AHRR, ZFP36, PDE1C, SNRNP27, MMP15, FSIP1, RPS19BP1, TEX29, ENC1, LAPTM4B, LANCL2, SDR39U1, SDC3, ZNF347, MSANTD4, SYMPK, ZFYVE28, AVEN, CHRNA6, SATB2, SIX4, SLC25A29, GPR137B, AGO1, LRP5, PHOX2A, SHF, LMO7, EVI5, PARM1, CNTNAP2, ERCC6, RALGAPA2, NADSYN1, KCNN1, SRPRB, MYT1L, KBTBD11, ALCAM, DEGS2, UQCC2, CHST10, EPCAM, GNAI1, ARHGEF6, BCL6, NXN, CKB, ZNF251, FAM174A, MBOAT2, ASCL1, UNK, SPEG, MTMR6, DPM2, BSX, NEUROD2, POU3F3, CAMTA1, TMTC1, CHCHD2, KIFBP, ELOA, DIP2C, UBR5, STOX2, LDB1, ATP6V0C, LMAN1L, MIPOL1, GRB10, MAP9, DVL2, IHH, TACO1, EXT1, RPH3AL, STARD9, MLNR, ASXL3, MCMBP, C14orf39, RBFOX3, VCX3A, DNAJC22, NPS, DHTKD1, MRPL23, ROPN1B, SPIDR, ZNF148, XPO1, POU3F2, GULP1, VPS39, OR12D3, SLC48A1, RIN3, ADGRA2, SHB, GFPT2, C1QTNF8, PIP4K2A, CGNL1, C1R, TBCD, VSTM2A, APPL2, ACTG1, SCNN1B, PIK3CA, MYO5B, TBL1XR1, B4GALNT3, FAR1, MPV17, ZNF264, ADAMTS19, HCAR1, NTN1, ZNF282, DEUP1, VEZF1, ZNF800, RAET1L, ILDR2, CORO7, CDYL, RGS2, ANKFN1, TFAP2E, CENPE, PCDH20, SYNGAP1, GJB2, FCGBP, PARP11, KCNJ9, IDE, COA6, CNOT12, ZNF559, TCERG1L, TNRC18, PTPRZ1, PRDM1, DAB2, PPP1R13B, TCF7L1, SCIN, PGAP1, LHB, ZFHX3, FILIP1, STAT5A, SLC9D1, IRX1, PLEKHA7, COL19A1, FOXK1, ZIC3, GAGE12J, NEBL, ISL2, CYP1B1, LHX1, KCTD12, FOXA1, HTRA1, TMEM216, CELF3, KCNJ8, IGFBP5, RAMP1, SETD9, TSPAN2, C10orf67, RPGRIP1, PTCH2, KCNK4, ZMYND10, BARX2, ERF, ABCA1, DHRS3, SFMBT2, HLA-B, ZFAND2A, CBLB, NFIA, CD1C, SERPINB5, ENTPD7, CFAP58, DOCK5, DNAJC8, WNT9B, ZNF532, GRIN2B, EEFSEC, TACSTD2, COX7B2, IGF1R, GEMIN6, KMT5A, SUMO3, CELSR1, ZNF518B, CCNP, ZKSCAN8, FERD3L, MICU3, RBM47, EPS15L1, SYTL3, KLHL2, POU2F1, MAPK15, OCA2, CFAP299, ANKRD34A, MAN1A1, B3GNT7, EVX2, WNT3, NPNT, SLC9A1, ULBP2, EPHB1, RBMXL2, FOXD2, GDNF, PMAIP1, FNBP1, UST, WFDC2, KIAA1614, PRMT8, OR14J1, SNX24, HOXB8, RNPC3, IRS4, DLGAP2, ART1, UIMC1, EMID1, HACD2, SYCP1, MAFK, SYT16, LAMA1, L3MBTL4, SCNN1G, TOLLIP, SGK3, EPB41L4A, KLHDC4, ST8SIA1, CERS5, SH3BP2, PRDM6, TRERF1, GALNT10, HDAC4, ARNT2, COQ3, MYOM2, NT5C, MARCKS, PTH1R, CEP97, OVOL1, CFAP91, DLGAP3, ZC3H3, TRIM31
Column: 12935_2018_589_MOESM4_ESM.xlsx-Sheet1-Unnamed_6
Caption: with increased methylation in TMX2-28 are significantly decreased after treatment with 5-Aza-dC (Additional file **4**)  Additional file 4: Table S4. List of CpGs that are Hypermethylated in TMX2-28 compared to MCF-7 and have Decreased Methylation after 5-Aza-dC Treatment

Paper: PMC6034260
